Paper: PMC9986671 (part 29 of 57)
Source: Rummagene, which extracts columns of genes from supplementary tables. Genes are given as human symbols even where the study used another organism, and not in the table's order.

Column: 41598_2023_30892_MOESM3_ESM.xlsx-GSE44770-Unnamed_225
Caption: infection (Fig. 1a and Supplementary 1). Pathway Analysis of upregulated genes showed AGE-RAGE and p5**3**  Supplementary Information 3
Genes (26): ACADS DYNC1H1 FOXA2 GMCL1 IL6R IRAK2 KATNA1 KLF6 LRRC8C LRRN2 MAP3K3 NEXN PAK1IP1 PTTG1IP RAB20 RCN1 RPL36AL SLC25A4 SREBF2 SYNCRIP THUMPD3 TNPO2 TP53INP1 TRIM25 TRIM65 ZNF610

Column: 41598_2023_30892_MOESM3_ESM.xlsx-GSE44770-Unnamed_226
Caption: infection (Fig. 1a and Supplementary 1). Pathway Analysis of upregulated genes showed AGE-RAGE and p5**3**  Supplementary Information 3
Genes (26): CETN3 DPAGT1 DPY19L1 DSN1 EPC1 GCC2 GIT2 GRK6 IGF2BP3 LATS2 LRIG3 MYO1B NDEL1 PPP3CB PRICKLE1 RAB40B RAP2B RCC2 RPS18 SEC22A SLC25A21 SLC25A36 SNX4 SPG11 TGM2 YAF2

Column: 41598_2023_30892_MOESM3_ESM.xlsx-GSE44770-Unnamed_227
Caption: infection (Fig. 1a and Supplementary 1). Pathway Analysis of upregulated genes showed AGE-RAGE and p5**3**  Supplementary Information 3
Genes (26): ADAM11 ASCC3 BCAS2 CD63 CD82 CFAP263 DDAH1 DENND2B EIF5B ERBB4 FYN GAPDH GNAI1 HSCB HUWE1 IKZF1 KIF26A MAP1LC3B PCBD1 PTGFRN RPS6KA1 RRAS SMARCA2 SNX1 TRIM33 UBE2I

Column: 41598_2023_30892_MOESM3_ESM.xlsx-GSE44770-Unnamed_228
Caption: infection (Fig. 1a and Supplementary 1). Pathway Analysis of upregulated genes showed AGE-RAGE and p5**3**  Supplementary Information 3
Genes (26): AATF ASPH COX5A EEF1A1 EIF5B ETS1 EXT1 FCGR1A GLUL ICAM1 LRRC8B MAPK1 PCBP1 PCM1 PNPLA6 RCC1 RELN RGMA RPA2 SLC25A13 SLC25A35 SPAG9 TRIM32 UBE2A VPS13C ZNF706

Column: 41598_2023_30892_MOESM3_ESM.xlsx-GSE44770-Unnamed_229
Caption: infection (Fig. 1a and Supplementary 1). Pathway Analysis of upregulated genes showed AGE-RAGE and p5**3**  Supplementary Information 3
Genes (25): ACTR1B ARMC10 DHX35 DNMT3A EPC1 GBP2 GORASP2 GTF3C1 HERPUD1 HIVEP2 LOXL2 MANBAL NFIL3 NPFFR2 NTRK2 PCDH1 PDK1 PEX10 RAMP1 RAP2A RELA SH2B3 SNRPD2 SPART TANC1

Column: 41598_2023_30892_MOESM3_ESM.xlsx-GSE44770-Unnamed_230
Caption: infection (Fig. 1a and Supplementary 1). Pathway Analysis of upregulated genes showed AGE-RAGE and p5**3**  Supplementary Information 3
Genes (26): BMP2K CDC26 CRYM DCLRE1B DOK2 EIF4E ERRFI1 FBXW10 GNB1 H4C14 HSD17B1 N4BP2 NANP PPP1R15B PTK7 PTMA RPA3 RPS11 SLC12A4 ST8SIA4 TBC1D10B TENT2 TRAF3IP2 TRIM44 UIMC1 VPS37C

Column: 41598_2023_30892_MOESM3_ESM.xlsx-GSE44770-Unnamed_231
Caption: infection (Fig. 1a and Supplementary 1). Pathway Analysis of upregulated genes showed AGE-RAGE and p5**3**  Supplementary Information 3
Genes (26): ATP6V1C1 BCAT1 CDC50A GTF3C2 ID1 LINGO2 MAP3K20 MRPS26 MSX1 NEDD4 NUDCD3 PCDH1 PPIF RPS13 SCARB1 SEC23B SERTAD1 SLC6A15 STK40 THSD7B TMOD3 TRIM25 TSPAN3 UBE2N VPS37B ZFP91

Column: 41598_2023_30892_MOESM3_ESM.xlsx-GSE44770-Unnamed_232
Caption: infection (Fig. 1a and Supplementary 1). Pathway Analysis of upregulated genes showed AGE-RAGE and p5**3**  Supplementary Information 3
Genes (26): ATP9B ATXN7L1 BANP BECN1 CASK CD83 DYNC1I2 EIF2A EXOSC8 GAA GABBR2 HNRNPA0 HNRNPA2B1 ID3 KRT1 LDLRAD3 MAP1LC3B MXD4 PCDH7 PTPN1 TBC1D24 TNFRSF21 TST VPS37B YES1 ZDHHC7

Column: 41598_2023_30892_MOESM3_ESM.xlsx-GSE44770-Unnamed_233
Caption: infection (Fig. 1a and Supplementary 1). Pathway Analysis of upregulated genes showed AGE-RAGE and p5**3**  Supplementary Information 3
Genes (26): ABRA AGTRAP CCNJL CCT4 CD82 CDKAL1 CLRN1 CTDSP1 FHOD1 GAD1 IGBP1 IKZF2 LINGO1 MTUS1 NDUFB6 PCDH20 PCM1 PCNA PTP4A1 RERE RPP25 RPS12 SEC24B STAT5A TBC1D22A TBX18

Column: 41598_2023_30892_MOESM3_ESM.xlsx-GSE44770-Unnamed_234
Caption: infection (Fig. 1a and Supplementary 1). Pathway Analysis of upregulated genes showed AGE-RAGE and p5**3**  Supplementary Information 3
Genes (26): ACTN4 AKAP11 BCAT2 BUB1B CTDSP2 DNAJC3 DYRK2 HM13 LDHAL6B LGALS3 MCUB METTL1 NNMT NTRK2 OSGIN1 PLEKHA7 PRPF40B SATB2 STYK1 TBX2 TIMM8A TMPO WBP11 XBP1 ZFAND6 ZNF608

Column: 41598_2023_30892_MOESM3_ESM.xlsx-GSE44770-Unnamed_235
Caption: infection (Fig. 1a and Supplementary 1). Pathway Analysis of upregulated genes showed AGE-RAGE and p5**3**  Supplementary Information 3
Genes (26): B4GALT5 CCNL1 COX5A CRADD CRH GAD2 GEMIN7 GIN1 GSTZ1 KCNJ6 KIAA0232 LIMK1 MIF NDUFB2 NGLY1 PCCB PRUNE1 PTPRT RASSF8 RPS6KA2 SDF4 SFRP1 SLC1A5 UBE2Z VEGFA ZHX1

Column: 41598_2023_30892_MOESM3_ESM.xlsx-GSE44770-Unnamed_236
Caption: infection (Fig. 1a and Supplementary 1). Pathway Analysis of upregulated genes showed AGE-RAGE and p5**3**  Supplementary Information 3
Genes (26): BAIAP2 BCS1L BIRC6 CMTM6 CRIP1 EPC2 GUF1 IGF1 INSR KAZALD1 LENG9 MCM3 NELL2 PITPNC1 PPIC QSOX2 RASGRP4 SCAPER SLC12A5 SNIP1 SREBF2 SYNCRIP TTC9 USP13 WWC2 ZW10

Column: 41598_2023_30892_MOESM3_ESM.xlsx-GSE44770-Unnamed_237
Caption: infection (Fig. 1a and Supplementary 1). Pathway Analysis of upregulated genes showed AGE-RAGE and p5**3**  Supplementary Information 3
Genes (26): APOC4 BIRC6 BRI3BP BTK CEBPB CXXC1 EIF3J EXOSC5 FUT8 HYAL1 IGF1R KITLG LASP1 NELL1 NTRK3 NUDT8 RAP2B RASSF8 RTN3 SLC49A4 SYNPO TANC1 TBC1D22A TRIB3 TRIM59 XRN2

Column: 41598_2023_30892_MOESM3_ESM.xlsx-GSE44770-Unnamed_238
Caption: infection (Fig. 1a and Supplementary 1). Pathway Analysis of upregulated genes showed AGE-RAGE and p5**3**  Supplementary Information 3
Genes (26): CNKSR3 CTSD DHRS7B EEF2K EIF4E2 EXT1 GPD2 HSPA12A HYAL3 KCNS3 KLHL8 MNT OCIAD1 PCDH8 PFN1 POLE2 PPM1D SLC12A8 SOD1 SOX5 TCF7 TGM1 TRIM59 UHRF1 ULK1 ZNF710

Column: 41598_2023_30892_MOESM3_ESM.xlsx-GSE44770-Unnamed_239
Caption: infection (Fig. 1a and Supplementary 1). Pathway Analysis of upregulated genes showed AGE-RAGE and p5**3**  Supplementary Information 3
Genes (26): ARHGEF2 ATPAF2 CACHD1 CALD1 CCND3 CIDEC EPHA5 FBXL3 FOXD4 FOXRED1 GRK6 LAMA1 MAN1A2 PDHX PIK3C3 POLE3 PTPN7 RSPH3 SCN8A SERTAD2 SFT2D2 SYT14 TP53 TRIB1 TRIB2 TTC3

Column: 41598_2023_30892_MOESM3_ESM.xlsx-GSE44770-Unnamed_240
Caption: infection (Fig. 1a and Supplementary 1). Pathway Analysis of upregulated genes showed AGE-RAGE and p5**3**  Supplementary Information 3
Genes (26): CCRL2 CDC42 DHX8 DNAJC8 ECM1 EPHA4 FOXD1 GPC1 GRK6 HTR5A IL17D KCTD15 LIMCH1 PACSIN2 PCDH10 PPIC PRDM8 PTMA RB1CC1 RNF38 SLC25A33 SMARCA4 SSX2IP SYT12 VMA22 VPS41

Column: 41598_2023_30892_MOESM3_ESM.xlsx-GSE44770-Unnamed_241
Caption: infection (Fig. 1a and Supplementary 1). Pathway Analysis of upregulated genes showed AGE-RAGE and p5**3**  Supplementary Information 3
Genes (26): BAHCC1 CDS1 CRTC3 CSTF3 DAGLB DCLRE1A DIRAS2 EPHA7 GAA IVNS1ABP MAN1A1 MSX1 MYO1F NAPB NCOA5 NFAT5 NPHP4 OCIAD1 PARD6B RAP1GDS1 RTN1 SFMBT2 SORL1 STAG1 TRIM39 ZBTB1

Column: 41598_2023_30892_MOESM3_ESM.xlsx-GSE44770-Unnamed_242
Caption: infection (Fig. 1a and Supplementary 1). Pathway Analysis of upregulated genes showed AGE-RAGE and p5**3**  Supplementary Information 3
Genes (26): ACTN1 AGTRAP ANK2 BAX CCNI CD55 CERKL CXXC4 DCAKD FXR1 GDA IL6R MIDN MYO16 PHF12 PLEKHH3 POLA2 PTPRM SEL1L SLC25A28 SOS2 ST7 SUPT4H1 TAGLN TFAP2A ZFR

Column: 41598_2023_30892_MOESM3_ESM.xlsx-GSE44770-Unnamed_243
Caption: infection (Fig. 1a and Supplementary 1). Pathway Analysis of upregulated genes showed AGE-RAGE and p5**3**  Supplementary Information 3
Genes (26): ANK3 ATP5F1B CAB39 CCT4 CORO6 DCLRE1C GFOD2 KLF9 L3MBTL2 MAP3K20 NFAT5 OMA1 PARD6A PDLIM1 PRDM6 PTPRK RGMB RGS6 SACM1L SLC1A2 SSH1 SUPT3H SYT17 TFAP2C UNC93B1 VIM

Column: 41598_2023_30892_MOESM3_ESM.xlsx-GSE44770-Unnamed_244
Caption: infection (Fig. 1a and Supplementary 1). Pathway Analysis of upregulated genes showed AGE-RAGE and p5**3**  Supplementary Information 3
Genes (26): CDKN2AIP CSTF3 DYNC1H1 ELAPOR2 GNA13 IL4 INPP4A KIF2A KIT NELL2 PCDH11X PEMT PISD PLEKHB1 PRKAA1 PTDSS2 RTKN SLC1A5 SLC7A11 SRF TAF6 TGM2 TP53INP2 TRIM32 ZFHX3 ZMYND11

Column: 41598_2023_30892_MOESM3_ESM.xlsx-GSE44770-Unnamed_245
Caption: infection (Fig. 1a and Supplementary 1). Pathway Analysis of upregulated genes showed AGE-RAGE and p5**3**  Supplementary Information 3
Genes (25): ADAM19 ATXN1L BTC CCPG1 CD47 CD82 CTSO DEPDC1 EI24 GIT2 GRB2 ICAM2 INPP4B MRPS33 NECTIN1 NELL1 NUP160 PARD6B PIK3R5 PPCS RAP1GDS1 RGS11 RPAP1 SMARCD2 VTA1

Column: 41598_2023_30892_MOESM3_ESM.xlsx-GSE44770-Unnamed_246
Caption: infection (Fig. 1a and Supplementary 1). Pathway Analysis of upregulated genes showed AGE-RAGE and p5**3**  Supplementary Information 3
Genes (25): APH1A ATP5F1E CNOT10 EEF1A1 EIF3M GABBR1 GALNT17 GNAQ KCNK2 METAP1 NUFIP2 OTP PCLO PLN PTMA RNF6 SFRP1 SHLD2 THUMPD3 TIMM50 TMCC1 TSPAN9 UBQLN1 WBP4 ZFAND5

Column: 41598_2023_30892_MOESM3_ESM.xlsx-GSE44770-Unnamed_247
Caption: infection (Fig. 1a and Supplementary 1). Pathway Analysis of upregulated genes showed AGE-RAGE and p5**3**  Supplementary Information 3
Genes (24): BMP7 CCNB2 CDC37L1 CELSR2 CELSR3 CRISPLD1 DCP1A DEGS1 IKZF1 KCNK3 MRPS34 NAPA PPM1K RNF2 SCML4 SH3BP4 SNRK SPRYD3 STK38L STK40 TANC1 ULK2 ZBTB43 ZNF704

Column: 41598_2023_30892_MOESM3_ESM.xlsx-GSE44770-Unnamed_248
Caption: infection (Fig. 1a and Supplementary 1). Pathway Analysis of upregulated genes showed AGE-RAGE and p5**3**  Supplementary Information 3
Genes (25): ACTG1 AHCY ARSG ATP9B BABAM2 BMP4 CRISPLD2 CSTF1 CXXC1 DHRS7B DKKL1 DNAAF19 DOK2 ENC1 HES1 HSD17B12 LOXL1 NEXN OXCT1 RGL1 STC2 TCF3 TPT1 VDAC2 ZDHHC3

Column: 41598_2023_30892_MOESM3_ESM.xlsx-GSE44770-Unnamed_249
Caption: infection (Fig. 1a and Supplementary 1). Pathway Analysis of upregulated genes showed AGE-RAGE and p5**3**  Supplementary Information 3
Genes (25): CD14 DERL1 DPH5 EHBP1L1 ENPP1 FAM3C FGF19 HERC5 MLLT1 MXI1 NDUFV3 PICALM PPP1R3B PRICKLE4 RAB21 RBAK RBBP7 REV3L SATB1 SEC23B SST TNRC6B TP53BP1 VDAC1 VEGFC

Column: 41598_2023_30892_MOESM3_ESM.xlsx-GSE44770-Unnamed_250
Caption: infection (Fig. 1a and Supplementary 1). Pathway Analysis of upregulated genes showed AGE-RAGE and p5**3**  Supplementary Information 3
Genes (24): AP3M1 ARID2 BBS9 CAVIN1 COX5A EIF4B GNAS H3C3 HACD2 IGF2BP2 KCNQ1 LGALS3 N4BP2 PATZ1 PEX12 PIK3AP1 PPP1R10 RALY RBM27 RELA RHPN2 SHLD2 TBC1D24 TLN2

Column: 41598_2023_30892_MOESM3_ESM.xlsx-GSE44770-Unnamed_251
Caption: infection (Fig. 1a and Supplementary 1). Pathway Analysis of upregulated genes showed AGE-RAGE and p5**3**  Supplementary Information 3
Genes (24): ALPL ARFGEF1 CAMKK1 CITED2 DNAJB12 EIF4H HDAC6 HYPK IL6R KIF1B LGALS2 LRRN2 NDUFV2 PCK2 PJVK RIN2 SASH1 SLC22A3 SLC25A25 SLC43A1 TNFAIP8 TRIM31 UBE2V1 ZBED4

Column: 41598_2023_30892_MOESM3_ESM.xlsx-GSE44770-Unnamed_252
Caption: infection (Fig. 1a and Supplementary 1). Pathway Analysis of upregulated genes showed AGE-RAGE and p5**3**  Supplementary Information 3
Genes (24): ARFGEF2 CARD10 CCR1 CD34 CHD9 DIPK1B DNAJB2 ELOA LGALS1 MAD2L2 MGAT3 MNT MYO5A PAXIP1 RPP25 SEC24B SLC25A33 SPTBN1 TBC1D15 TCF3 TMEM87B TRIM45 TTC7A VPS54

Column: 41598_2023_30892_MOESM3_ESM.xlsx-GSE44770-Unnamed_253
Caption: infection (Fig. 1a and Supplementary 1). Pathway Analysis of upregulated genes showed AGE-RAGE and p5**3**  Supplementary Information 3
Genes (24): BBS5 CASR CRADD DAPP1 DNAJB1 DYRK3 EEF1A1 FOXG1 GPC4 HMGB2 IGF1 INTS10 KCNS3 NDUFA7 NECTIN2 PCNX1 PGRMC2 RASSF5 SH2D2A SLC25A20 TTC19 XRCC5 ZFHX3 ZNF184

Column: 41598_2023_30892_MOESM3_ESM.xlsx-GSE44770-Unnamed_254
Caption: infection (Fig. 1a and Supplementary 1). Pathway Analysis of upregulated genes showed AGE-RAGE and p5**3**  Supplementary Information 3
Genes (24): ADAR CCNE2 CCT6A DIRAS2 FEM1B FOXD1 GADD45G GPC6 HNRNPA2B1 HSF2 MSX2 MYCBP2 NECTIN1 OGFOD2 OSGIN1 PARD6B PDHA1 POLR2H RELT RTN4 SDC3 SEC24A TTC23 USF2

Column: 41598_2023_30892_MOESM3_ESM.xlsx-GSE44770-Unnamed_255
Caption: infection (Fig. 1a and Supplementary 1). Pathway Analysis of upregulated genes showed AGE-RAGE and p5**3**  Supplementary Information 3
Genes (24): ATP5PF BSDC1 CHD9 CPNE9 CWF19L2 DDX41 DEK EPC1 EXT1 IL15 MAP3K1 NDUFA6 ODF2L OTUD7B PES1 POLG2 POU3F1 PUF60 RPS25 RXRG SH2B3 TCEA3 TTC17 UBE2C

Column: 41598_2023_30892_MOESM3_ESM.xlsx-GSE44770-Unnamed_256
Caption: infection (Fig. 1a and Supplementary 1). Pathway Analysis of upregulated genes showed AGE-RAGE and p5**3**  Supplementary Information 3
Genes (24): ANLN ATP2A2 BST1 CHD3 CPNE2 EIF4E GIT2 KIF3B MMAB MMD PCDH15 PCDH19 PLEKHA1 POU3F2 PPIA PPP1R1A PTPN12 RBBP7 RSPH3 SPRYD3 TCEA2 TMEM41A VTA1 WASL

Column: 41598_2023_30892_MOESM3_ESM.xlsx-GSE44770-Unnamed_257
Caption: infection (Fig. 1a and Supplementary 1). Pathway Analysis of upregulated genes showed AGE-RAGE and p5**3**  Supplementary Information 3
Genes (24): AKR1A1 CHD2 CNOT10 DDX5 FBXO8 FUBP3 GRK5 INPP5A MGA MLXIP NPM1 OXR1 PIK3R4 PLEKHB2 PNPLA7 POU3F3 PPP1R9B REST ROBO1 RPL27A RPS27 SLC25A20 TCEA1 VEGFC

Column: 41598_2023_30892_MOESM3_ESM.xlsx-GSE44770-Unnamed_258
Caption: infection (Fig. 1a and Supplementary 1). Pathway Analysis of upregulated genes showed AGE-RAGE and p5**3**  Supplementary Information 3
Genes (24): CDC16 CPNE4 EPHB2 FBXL14 GAD2 GEM H1-0 ID1 KALRN KRAS LYL1 NANP PACSIN2 PNPLA2 RERG RNGTT RPS29 SLC25A23 SORCS1 SPRYD4 ST8SIA4 TXNL1 VCPIP1 VEGFB

Column: 41598_2023_30892_MOESM3_ESM.xlsx-GSE44770-Unnamed_259
Caption: infection (Fig. 1a and Supplementary 1). Pathway Analysis of upregulated genes showed AGE-RAGE and p5**3**  Supplementary Information 3
Genes (23): ADAM12 CALB2 CALU CAMTA1 CCNF CDC5L KCNN3 KITLG LASP1 MIDN MYO9B NASP OSMR OTUD1 PNPLA7 RPL27A RPS21 SH2B3 SHARPIN SLC12A9 SSB XPO5 ZBTB2

Column: 41598_2023_30892_MOESM3_ESM.xlsx-GSE44770-Unnamed_260
Caption: infection (Fig. 1a and Supplementary 1). Pathway Analysis of upregulated genes showed AGE-RAGE and p5**3**  Supplementary Information 3
Genes (24): ACADM ATP9B CCNC CCPG1 CD82 CRIPTO CSNK1D DOHH EEF1A2 FEM1B FUBP1 GRM4 ID3 KAZALD1 KCNN2 MSR1 MYO18A OTUD3 PACSIN2 PNRC2 SORCS3 TCEA3 TPD52L2 VILL

Column: 41598_2023_30892_MOESM3_ESM.xlsx-GSE44770-Unnamed_261
Caption: infection (Fig. 1a and Supplementary 1). Pathway Analysis of upregulated genes showed AGE-RAGE and p5**3**  Supplementary Information 3
Genes (23): ANK2 ASXL1 CACHD1 DTNB GCC1 HMGCLL1 IVNS1ABP LRRFIP2 NCKAP1 NDUFA3 NECAP1 NODAL NUDT9 PICALM PRUNE1 RAB8B RGL2 RGMB RNPS1 SEC23B SIDT1 UBE2F ZIC2

Column: 41598_2023_30892_MOESM3_ESM.xlsx-GSE44770-Unnamed_262
Caption: infection (Fig. 1a and Supplementary 1). Pathway Analysis of upregulated genes showed AGE-RAGE and p5**3**  Supplementary Information 3
Genes (24): ANP32B ARPC5L BCCIP COL18A1 FAM78B FBN2 HERPUD2 HMGB2 IVNS1ABP MAN1A1 NAGK NELL2 NICN1 PACRG PER1 RBM15 RGMA SNX5 TCAP TRIM17 UBE2I UBQLN4 VEGFA ZDHHC2

Column: 41598_2023_30892_MOESM3_ESM.xlsx-GSE44770-Unnamed_263
Caption: infection (Fig. 1a and Supplementary 1). Pathway Analysis of upregulated genes showed AGE-RAGE and p5**3**  Supplementary Information 3
Genes (23): ACTG1 CALR CITED2 DDX42 ENAH FDPS FOXA2 GPAA1 HNRNPU IL27RA KCTD10 KLHL21 MICAL3 MMP2 MRPS23 PAG1 PC PLCL2 SCN5A SEC23IP SLC41A2 TFAP4 WEE1

Column: 41598_2023_30892_MOESM3_ESM.xlsx-GSE44770-Unnamed_264
Caption: infection (Fig. 1a and Supplementary 1). Pathway Analysis of upregulated genes showed AGE-RAGE and p5**3**  Supplementary Information 3
Genes (24): AP3B1 CCDC126 CHD4 EIF3K FGFRL1 FOXJ3 HTRA4 KLF5 KLHL22 LGALS3 MICAL2 MN1 MRTFA MYBL1 NINJ1 NTNG1 PDGFRA PRDM6 PTPN1 RPS21 SGSM3 SLC35F2 SYT2 TFAP4

Column: 41598_2023_30892_MOESM3_ESM.xlsx-GSE44770-Unnamed_265
Caption: infection (Fig. 1a and Supplementary 1). Pathway Analysis of upregulated genes showed AGE-RAGE and p5**3**  Supplementary Information 3
Genes (23): BRCA1 CAV2 CCND3 CCNG2 CTSZ EFR3A FAM9C GLS HNRNPA2B1 HTRA1 ID1 IMMT KIF2A MSX2 MTR MXRA7 NAV2 PPP1R14B RPS24 SUPT3H SUPT5H TRIM39 YWHAG

Column: 41598_2023_30892_MOESM3_ESM.xlsx-GSE44770-Unnamed_266
Caption: infection (Fig. 1a and Supplementary 1). Pathway Analysis of upregulated genes showed AGE-RAGE and p5**3**  Supplementary Information 3
Genes (24): AP4E1 ASXL2 ATP2A1 BABAM2 DCP1B FSHR HS3ST3B1 ID3 IGF2R IRF8 MND1 MTBP MYO5A OSTF1 PLD5 RAB33B RASSF3 RNF24 STK17B TCEA1 TJAP1 TMOD3 TRIB1 VLDLR

Column: 41598_2023_30892_MOESM3_ESM.xlsx-GSE44770-Unnamed_267
Caption: infection (Fig. 1a and Supplementary 1). Pathway Analysis of upregulated genes showed AGE-RAGE and p5**3**  Supplementary Information 3
Genes (24): BAHCC1 CACNA1D CALM2 CFLAR EEF1A1 EIF1B EIF3I EPC2 FASTKD2 FOXJ3 GNB1 GRINA HSCB MANBAL MICAL2 PCTP PTPRJ RIGI RPUSD4 SHANK2 SPRY2 TAX1BP1 TTC3 ZMIZ1

Column: 41598_2023_30892_MOESM3_ESM.xlsx-GSE44770-Unnamed_268
Caption: infection (Fig. 1a and Supplementary 1). Pathway Analysis of upregulated genes showed AGE-RAGE and p5**3**  Supplementary Information 3
Genes (24): AKAP12 AP2A1 ATXN7L1 CACNA1E CCDC125 CCNYL1 CDK5RAP1 CLK3 CNOT9 DARS2 DCTN6 DEGS1 DHODH IGF1 KIAA0232 LMNB2 NCOA7 PCSK2 RNF144B RPP25 TGM3 TMEM87A VIM ZFAND3

Column: 41598_2023_30892_MOESM3_ESM.xlsx-GSE44770-Unnamed_269
Caption: infection (Fig. 1a and Supplementary 1). Pathway Analysis of upregulated genes showed AGE-RAGE and p5**3**  Supplementary Information 3
Genes (24): AHI1 AP1S2 BRCA2 CABLES2 CACNA1G CCNL1 CETN3 FJX1 GGNBP2 HORMAD2 KIRREL2 LNPK NAT9 P4HB PPIB PTPRT RALB RAP2B SHROOM3 SLC25A36 SLC25A38 SMARCA2 SYNCRIP ZFAND6

Column: 41598_2023_30892_MOESM3_ESM.xlsx-GSE44770-Unnamed_270
Caption: infection (Fig. 1a and Supplementary 1). Pathway Analysis of upregulated genes showed AGE-RAGE and p5**3**  Supplementary Information 3
Genes (24): ASXL1 CLCN3 CLDN15 CTSS DPAGT1 ELP1 GNAQ HOMER3 INPPL1 KCNV1 LSM14A MAP1LC3B MBTPS2 PDZRN3 PPIA SLC12A7 SLC25A33 SLC44A5 SUPT4H1 TBC1D9 TGIF1 TMOD3 TSPAN14 WNK2

Column: 41598_2023_30892_MOESM3_ESM.xlsx-GSE44770-Unnamed_271
Caption: infection (Fig. 1a and Supplementary 1). Pathway Analysis of upregulated genes showed AGE-RAGE and p5**3**  Supplementary Information 3
Genes (23): AATF CALM1 CASK CELSR3 CLN8 DDR2 DDX5 EIF3B ETV1 FBN1 HYAL1 MCM3AP NARF NECTIN2 PTPRU PTTG1IP RAB14 RBM14 SNTG1 SYNCRIP TAX1BP1 TBC1D22A VPS36

Column: 41598_2023_30892_MOESM3_ESM.xlsx-GSE44770-Unnamed_272
Caption: infection (Fig. 1a and Supplementary 1). Pathway Analysis of upregulated genes showed AGE-RAGE and p5**3**  Supplementary Information 3
Genes (22): ACVR1B AKAP12 CD47 DEGS1 EED EIF3A ETS2 FGF20 GALK1 IMMP2L NAPB NAV2 NECAP1 NUP188 PRKCE RCOR1 RTN1 SEC61G SPAG17 TTC7A VAPB YJU2

Column: 41598_2023_30892_MOESM3_ESM.xlsx-GSE44770-Unnamed_273
Caption: infection (Fig. 1a and Supplementary 1). Pathway Analysis of upregulated genes showed AGE-RAGE and p5**3**  Supplementary Information 3
Genes (22): ACTG1 ACTR1A ADAM19 CALN1 DCAKD EIF3K EIF4A2 ETV5 FBXL7 GSPT2 HUS1 HYAL3 MAT2A MFAP3L NRP1 NUDCD3 OGDHL PSIP1 PTMA SDK2 SYT11 TMPRSS6

Column: 41598_2023_30892_MOESM3_ESM.xlsx-GSE44770-Unnamed_274
Caption: infection (Fig. 1a and Supplementary 1). Pathway Analysis of upregulated genes showed AGE-RAGE and p5**3**  Supplementary Information 3
Genes (23): ACTG1 ARV1 ASXL2 ATP2A2 BBS9 CCNK DDX55 ENC1 ETV6 GPD2 HSD17B7 IGF1R LGALS3BP MGAT4B MXI1 NRP2 PCSK2 PDZRN3 PRKCA SLC1A1 TFAP2A TMPO ZBTB3

Column: 41598_2023_30892_MOESM3_ESM.xlsx-GSE44770-Unnamed_275
Caption: infection (Fig. 1a and Supplementary 1). Pathway Analysis of upregulated genes showed AGE-RAGE and p5**3**  Supplementary Information 3
Genes (23): AHCYL1 APH1A APOC1 CAD CD37 DRG2 EEF1B2 EPHA4 EYA2 GTPBP1 MAP7D1 NPR3 NR3C2 RALGPS2 RCN1 RERE SDCCAG8 SERTAD3 SLC35F3 SPAG16 TFAP2C TRIAP1 XPO1

Column: 41598_2023_30892_MOESM3_ESM.xlsx-GSE44770-Unnamed_276
Caption: infection (Fig. 1a and Supplementary 1). Pathway Analysis of upregulated genes showed AGE-RAGE and p5**3**  Supplementary Information 3
Genes (23): AFF4 AMMECR1L ARHGEF18 ATG12 CBLN3 CCNI DHX15 DYRK3 EDN1 FAM3C HERPUD2 LAMB1 MICAL1 RXRA SFPQ SLC1A5 SLC35F5 SMARCC1 SPTAN1 STX16 TFAP2D TRIM35 UBE2V2

Column: 41598_2023_30892_MOESM3_ESM.xlsx-GSE44770-Unnamed_277
Caption: infection (Fig. 1a and Supplementary 1). Pathway Analysis of upregulated genes showed AGE-RAGE and p5**3**  Supplementary Information 3
Genes (23): ADCY9 ATP5F1D CCNH CD53 DDX54 KGD4 KHSRP LMBRD2 MAPK14 MYSM1 NDRG2 PAK6 PANK2 PCSK1 PRMT8 PTPRM RAB8A SEC24C SYT2 TBC1D25 TGM2 TNFAIP8 ZFP2

Column: 41598_2023_30892_MOESM3_ESM.xlsx-GSE44770-Unnamed_278
Caption: infection (Fig. 1a and Supplementary 1). Pathway Analysis of upregulated genes showed AGE-RAGE and p5**3**  Supplementary Information 3
Genes (23): ACTN4 CARD10 CCNF COX8A DAAM1 DBNL EEF2K FBP1 GEMIN7 GPC5 ISCA1 MAPK13 NDRG1 NRP1 PCYT1B PJA1 PLEK PTPRJ SLC20A1 SNIP1 STK38L TFAP2E TNRC6A

Column: 41598_2023_30892_MOESM3_ESM.xlsx-GSE44770-Unnamed_279
Caption: infection (Fig. 1a and Supplementary 1). Pathway Analysis of upregulated genes showed AGE-RAGE and p5**3**  Supplementary Information 3
Genes (23): AFF3 ANK1 CCNK CHPT1 EEF1G GPC6 LHFPL6 MAN1A2 MRPS28 MZF1 NCOA4 NUP160 PANK3 PCID2 PCYT1A PGRMC2 PPAN PTPRR RALB RPP38 SIPA1L2 WDR82 ZBED4

Column: 41598_2023_30892_MOESM3_ESM.xlsx-GSE44770-Unnamed_280
Caption: infection (Fig. 1a and Supplementary 1). Pathway Analysis of upregulated genes showed AGE-RAGE and p5**3**  Supplementary Information 3
Genes (23): ACTB ADAM10 ASRGL1 B4GALNT4 BCL7C CAP2 CAV1 CNN3 IRF3 LAMA1 MTHFD1L PCSK5 PITPNC1 PNMT PTPRM RAF1 SFTPD SLC35B4 SYK TBC1D2B TRAF3IP2 VKORC1 ZNF398

Column: 41598_2023_30892_MOESM3_ESM.xlsx-GSE44770-Unnamed_281
Caption: infection (Fig. 1a and Supplementary 1). Pathway Analysis of upregulated genes showed AGE-RAGE and p5**3**  Supplementary Information 3
Genes (23): AFF1 CCNF CDV3 CRKL CRMP1 GORASP2 IL33 LMTK2 LRPAP1 MGAT5 NXPH3 SERPINE1 SH3RF1 SLC7A11 STAT5A SUPT3H SYT6 TMEM183A TRIM17 TTC7A VCPIP1 YWHAH ZFR

Column: 41598_2023_30892_MOESM3_ESM.xlsx-GSE44770-Unnamed_282
Caption: infection (Fig. 1a and Supplementary 1). Pathway Analysis of upregulated genes showed AGE-RAGE and p5**3**  Supplementary Information 3
Genes (23): AGTRAP DDX59 DNAAF5 EGR1 GNAO1 MAP3K1 NDUFS6 PLEKHB2 PPP1R9B ROBO1 SDHA SLC3A2 SLC41A2 SLC4A1 SPATA19 SREBF1 TOX4 TXNDC12 UBE4B UXT WASL WNT6 ZNF395

Column: 41598_2023_30892_MOESM3_ESM.xlsx-GSE44770-Unnamed_283
Caption: infection (Fig. 1a and Supplementary 1). Pathway Analysis of upregulated genes showed AGE-RAGE and p5**3**  Supplementary Information 3
Genes (23): BCL10 BLVRB CHRDL1 CRADD EEF1A1 EFR3A EPB41L4B ETV5 FGF16 FNBP1L HMGCR IFI30 LYL1 MGAT1 NPR3 NUBPL PRMT7 RHOF SLTM STX1A TBC1D17 TBC1D20 TXNDC12

Column: 41598_2023_30892_MOESM3_ESM.xlsx-GSE44770-Unnamed_284
Caption: infection (Fig. 1a and Supplementary 1). Pathway Analysis of upregulated genes showed AGE-RAGE and p5**3**  Supplementary Information 3
Genes (23): AKAP11 CCT8 CIAO2A CNKSR3 DNAJB11 GBA2 GNAL MAP7D1 MAT2B MCUB MYO18A PAXIP1 PEX7 PPHLN1 PRMT1 PRODH PTPRF RASSF1 SLC1A3 ST3GAL1 TNFSF14 TXNDC15 ZMIZ1

Column: 41598_2023_30892_MOESM3_ESM.xlsx-GSE44770-Unnamed_285
Caption: infection (Fig. 1a and Supplementary 1). Pathway Analysis of upregulated genes showed AGE-RAGE and p5**3**  Supplementary Information 3
Genes (23): ACTB AKAP12 CEP76 CREB3L1 DDX5 EAPP EHBP1L1 EPHA10 FGF19 HERC2 IL17RD MAN1A1 NME2 PTHLH RANBP2 RCC2 SLC1A5 SLC22A16 TAX1BP1 TBC1D1 TXNDC15 WNT1 YIPF5

Column: 41598_2023_30892_MOESM3_ESM.xlsx-GSE44770-Unnamed_286
Caption: infection (Fig. 1a and Supplementary 1). Pathway Analysis of upregulated genes showed AGE-RAGE and p5**3**  Supplementary Information 3
Genes (23): COMMD7 DDX28 FAM120AOS FAM32A FGF18 NME4 NSD2 NUDCD3 PDLIM1 PRPH RAB27B RANBP3 RCBTB1 RTN4 SFPQ SH3PXD2A TIAL1 TMED10 TMEM63C TRIM26 VEGFC WDFY1 ZXDC

Column: 41598_2023_30892_MOESM3_ESM.xlsx-GSE44770-Unnamed_287
Caption: infection (Fig. 1a and Supplementary 1). Pathway Analysis of upregulated genes showed AGE-RAGE and p5**3**  Supplementary Information 3
Genes (22): ARHGEF2 CACYBP CCNL2 CNN3 CRKL DCAKD DCTN2 ENAH ENC1 GNAS GORASP2 GRHL1 HERC4 NDFIP2 PCDH15 PILRB PIP4K2A PLEKHA3 PPIF RTN4 TBX20 TFAP2A

Column: 41598_2023_30892_MOESM3_ESM.xlsx-GSE44770-Unnamed_288
Caption: infection (Fig. 1a and Supplementary 1). Pathway Analysis of upregulated genes showed AGE-RAGE and p5**3**  Supplementary Information 3
Genes (23): BBS9 CD1D CDC26 CNTN4 COX6C DEPDC5 EEF1D EFR3A FBXO8 FDPS FUT8 HCK IER5 NCOA1 NDFIP1 OSGIN2 PDLIM5 PLD3 PLEKHA8 PNKP RBM19 RHOF TBC1D24

Column: 41598_2023_30892_MOESM3_ESM.xlsx-GSE44770-Unnamed_289
Caption: infection (Fig. 1a and Supplementary 1). Pathway Analysis of upregulated genes showed AGE-RAGE and p5**3**  Supplementary Information 3
Genes (22): ANKRD6 ARFGEF1 CAMTA1 CCNL1 CHEK1 CRY2 DDX23 FGF13 HOMER1 IER2 KIF3A KIT LGALS1 MRTFA NCOA2 NME1 OMA1 SMARCA4 STK40 TCF7 TFAP2C VEGFA

Column: 41598_2023_30892_MOESM3_ESM.xlsx-GSE44770-Unnamed_290
Caption: infection (Fig. 1a and Supplementary 1). Pathway Analysis of upregulated genes showed AGE-RAGE and p5**3**  Supplementary Information 3
Genes (22): ATF7IP CRTAP CSTF2T CUEDC1 ETAA1 FGF12 FOXD1 FUT9 HTRA2 MC1R MPHOSPH9 NAV2 NCOA1 NFATC3 NOCT PCDH17 RPL18A SLC43A2 SNU13 TBC1D17 TBC1D22A TRIM25

Column: 41598_2023_30892_MOESM3_ESM.xlsx-GSE44770-Unnamed_291
Caption: infection (Fig. 1a and Supplementary 1). Pathway Analysis of upregulated genes showed AGE-RAGE and p5**3**  Supplementary Information 3
Genes (23): ATP5MG CAB39 CMKLR1 DSTN ENTPD6 MORC2 NBR1 NFX1 OGFOD1 PLD2 RALA RCC1 RHPN2 RRBP1 SDK2 SREBF1 SYK TLR3 TTC12 TTC9 WDR53 WNK1 YWHAZ

Column: 41598_2023_30892_MOESM3_ESM.xlsx-GSE44770-Unnamed_292
Caption: infection (Fig. 1a and Supplementary 1). Pathway Analysis of upregulated genes showed AGE-RAGE and p5**3**  Supplementary Information 3
Genes (22): CAPZA2 CIRBP CNN2 DOT1L EDN1 ELF1 EPC1 EYA1 FBN1 ID3 IRF2BP2 KIF2C MBNL1 MSN PTGER2 RRBP1 SEC14L1 SH3RF2 SLC3A2 STARD3NL TBC1D15 TRIM25

Column: 41598_2023_30892_MOESM3_ESM.xlsx-GSE44770-Unnamed_293
Caption: infection (Fig. 1a and Supplementary 1). Pathway Analysis of upregulated genes showed AGE-RAGE and p5**3**  Supplementary Information 3
Genes (23): ACOT7 ATP6V1E1 CSNK1D ELF4 EVX1 FOXD2 GNAI3 GRB2 HMGCR IL12A KITLG MEX3C NCOA3 NUP58 PABPC1 PALM2AKAP2 PGBD5 RNF6 SHARPIN TAF12 VPS50 WNT3 ZMYND15

Column: 41598_2023_30892_MOESM3_ESM.xlsx-GSE44770-Unnamed_294
Caption: infection (Fig. 1a and Supplementary 1). Pathway Analysis of upregulated genes showed AGE-RAGE and p5**3**  Supplementary Information 3
Genes (23): ACAD11 AKAP1 AURKA BLVRB BMP4 CACHD1 CALM1 DAPK1 DHX35 DHX40 EEF1E1 GAB1 GRK5 OXT PCNP PHC3 PNPLA2 RO60 TFAP2C UBE2B YJU2 ZHX2 ZIC5

Column: 41598_2023_30892_MOESM3_ESM.xlsx-GSE44770-Unnamed_295
Caption: infection (Fig. 1a and Supplementary 1). Pathway Analysis of upregulated genes showed AGE-RAGE and p5**3**  Supplementary Information 3
Genes (23): COL23A1 CUEDC1 GNAO1 HS3ST1 KIF7 KLHL22 LNPK MCAT MNT OS9 PDLIM1 PHF12 POLD3 PRMT8 RCOR1 RERG SCARB1 SOAT1 SPA17 TBC1D14 TBC1D22B UMPS ZNF704

Column: 41598_2023_30892_MOESM3_ESM.xlsx-GSE44770-Unnamed_296
Caption: infection (Fig. 1a and Supplementary 1). Pathway Analysis of upregulated genes showed AGE-RAGE and p5**3**  Supplementary Information 3
Genes (23): ACAA2 CAND1 CAND2 CD2BP2 DCTN6 DOLK ELL2 EXOSC4 FOXA2 GNB2 GRM1 INTS10 JCAD KLHL21 MANBA PDK1 PDPN PTMA RPS10 SMUG1 ST8SIA5 SYN3 TBC1D17

Column: 41598_2023_30892_MOESM3_ESM.xlsx-GSE44770-Unnamed_297
Caption: infection (Fig. 1a and Supplementary 1). Pathway Analysis of upregulated genes showed AGE-RAGE and p5**3**  Supplementary Information 3
Genes (23): ARMC9 CCDC86 CCDC93 CPT1A DCAF1 EVX1 FOSL2 GNG5 GRM3 ICA1 MAT2A MGAT3 N4BP3 NOG PCNA PES1 REST RGMB SLC66A3 TIMM44 UBE2Z YARS1 ZFAND5

Column: 41598_2023_30892_MOESM3_ESM.xlsx-GSE44770-Unnamed_298
Caption: infection (Fig. 1a and Supplementary 1). Pathway Analysis of upregulated genes showed AGE-RAGE and p5**3**  Supplementary Information 3
Genes (22): AMOTL2 ATP6V1G1 CBS DNAAF5 EEF2K EHD1 ELOC ETS1 GAB2 KLHL24 KRAS MRPS35 OTUD7B PRKCQ RALY RNF144A RRBP1 SCN3B TMEM140 TMPO UBE2I ULK2

Column: 41598_2023_30892_MOESM3_ESM.xlsx-GSE44770-Unnamed_299
Caption: infection (Fig. 1a and Supplementary 1). Pathway Analysis of upregulated genes showed AGE-RAGE and p5**3**  Supplementary Information 3
Genes (22): AKAP8 ATP6V1G2 CLCN3 ETS2 GRM7 IDE IGF2R KIF2A MEX3B PGGT1B POGLUT3 PREB PRKRIP1 RAB11FIP4 SRRM2 SYN3 SYT8 TAS1R1 TBL1X TCF3 TOMM20 VIM

Column: 41598_2023_30892_MOESM3_ESM.xlsx-GSE44770-Unnamed_300
Caption: infection (Fig. 1a and Supplementary 1). Pathway Analysis of upregulated genes showed AGE-RAGE and p5**3**  Supplementary Information 3
Genes (23): ACTG2 ALPL AP2A2 ARFGEF1 ARL15 ARL2BP ATP6V0E1 CCT8 CLN8 DEPDC1 DYRK3 ELOC FAM76A GNB2 GNS IFT20 NOL6 POLD1 RGS4 RTBDN SORCS3 TEK ZIC2

Column: 41598_2023_30892_MOESM3_ESM.xlsx-GSE44770-Unnamed_301
Caption: infection (Fig. 1a and Supplementary 1). Pathway Analysis of upregulated genes showed AGE-RAGE and p5**3**  Supplementary Information 3
Genes (23): ACVR1B AMOTL2 CA4 CCPG1 CHD9 CHST11 ENPP5 FLT3LG GALNT6 GPC4 H4C14 LRRN3 METTL1 MGAT1 MMS19 MRPS6 MTA2 PDZRN3 PTPRF RPL3 SLC66A1 TMEM143 TRIB1

Column: 41598_2023_30892_MOESM3_ESM.xlsx-GSE44770-Unnamed_302
Caption: infection (Fig. 1a and Supplementary 1). Pathway Analysis of upregulated genes showed AGE-RAGE and p5**3**  Supplementary Information 3
Genes (23): ATF7IP CRADD DENND1B ECH1 GNB2 GRM8 HELB L3MBTL2 MAP1LC3B MAST1 METTL9 MIF4GD MNT PACS1 PAK2 PLCG2 PPOX RAX SLC43A1 STT3A TCF3 TGM3 TTC13
